Paper: PMC9161367
Gene lists read by software from the paper's tables and supplementary files (Rummagene). Names were converted to human gene symbols, whatever the organism studied; row order is not kept.

Column: v1.xml-Table_2-Gene
Genes (13): BRCA2 RPA1 GAPDH RAD51 SLC47A2 LIG4 XRCC4 SLC47A1 NT5E H2AX XRCC5 MKI67 FOXD1

Column: v1.xml-Table_3-Antibody
Genes (18): PECAM1 CSPG4 PODXL AQP1 COL1A1 FOXD1 SOX9 SIX1 MEIS1 SIX2 PAX2 HAVCR1 PTEN VIM FANCD2 ATP1A1 CDH1 VCAM1
